Paper: PMC12753045 (part 1 of 3)
Source: Rummagene, which extracts columns of genes from supplementary tables. Genes are given as human symbols even where the study used another organism, and not in the table's order.

Column: pone.0339886.s002.xlsx-In-Gene_ID
Genes (1225): NUDT6 MRPS18B RPS19 ZC3HAV1 FXYD1 CRAT TANC2 MRPL39 ORM1 NDUFS6 GLUD1 RBP4 PSMB1 SYNPO MRPS27 A2M ACTA1 LMOD2 CLTB NDUFA2 EEF1G LACTB OPA1 HSP90AB1 GPNMB LDB3 MPC2 SFXN1 MSRB2 PFDN5 GSTM2 AK3 QDPR NFS1 H2AC25 NARS1 FLNC ABLIM1 DPT HNRNPL IAH1 TXNDC17 MTX2 HLA-A OR13H1 RRAS2 ANK3 NDUFS4 PSMC6 COQ6 OR10Q1 DSC2 UQCRHL RPL14 PHB2 ATAD3A PSME1 CRYM LOXL1 ACTR1A DNAJA3 RPL27A VAT1 LYPLA1 SPTAN1 ACYP2 FAHD2A RPS14 TMEM33 HSD17B4 UBAP2L PSMA1 ACTR3 TPM4 ACTN2 NDUFA7 PFKFB2 S100A13 FHL2 MIX23 CSRP3 CTNNB1 PHB1 DARS2 PDK4 ASAH1 SLC2A1 HADHA XPO1 RPS13 PANK4 HBG1 FABP5 MYH9 NME1 BCKDK TTR CCT5 SLMAP DYNLRB2 GLS PKP2 XIRP1 ECHDC2 ALDH2 TMSB10 CDH2 MT-CO1 RPN2 MRPL4 RPS25 RPL17 VCP ARHGDIA H2BC18 DLST TPP1 TNXB CSNK2A3 LYPLAL1 UQCC1 PSMD3 CCNK MRPS16 HSPH1 KCTD12 PCMT1 CTNNA1 CCT3 NDUFS2 GSN APOBEC2 TNPO1 ECH1 RPL29 CYCS MYL3 STOML2 NDUFS8 RAD23B MTCH2 TMX4 NDUFV3 L2HGDH MT-ND1 SLC27A6 MYBPC3 ACAD8 GPX3 EIF3K XRCC6 CMPK1 TMEM126A NIPSNAP3B SPTBN1 DHRS4 RPL38 CRYAB ATP5ME APOB SEC22B NDUFS7 UBE2K TXNDC12 SIAE HSP90AA1 GET3 LGALS3BP MAT2A PPP1R12B YBX1 NUDT4 KRT2 MYZAP F2 HSPA1A HSPB8 TUBA4A MYH6 FABP4 AOC3 ANXA2 HSPA5 CCDC141 SERPINB6 HSPB1 HSPB3 LAMA4 GLO1 GOT2 MSN HRG FKBP1A PALMD TINAGL1 DNAJA2 TAGLN PEX6 KNG1 TPM2 RPS12 MFN2 H2AZ1 BDH1 APOA4 KRT33B COXFA4 SPATA20 SGCB RPS9 EHD4 NDUFAB1 LUM NDUFB1 CLU PLIN4 ALDOA ATP5MK SCLT1 COL4A1 ATP5PB RPS20 DNM2 RYR2 LIMCH1 WDR1 RSU1 NDUFB6 SIRT5 PLCL1 PALLD LAMC1 EMILIN1 LETM1 ACADS ETFB ATP5F1D RPN1 PSME2 MRPS7 NDUFB8 TTN COL6A3 PSMB3 ADHFE1 AKR7A2 NDUFA11 HSPD1 RPL6 PGK1 TUBB4B HBA1 EPRS1 MED12L CS HSD17B8 DNAJC11 NIBAN1 HDDC2 LDHD EARS2 NQO2 AGL OR6N2 KARS1 CD36 TMSB4X YWHAE SSBP1 PRKAA2 NTMT1 OGDH HNRNPH3 KRT9 TSPO MRPS28 CLCN7 SRSF3 DCXR CHCHD3 SKP1 PSMD1 STIP1 PDE1C ELN PTGES2 COPS7A MB VPS26A CAPNS1 AFM KRT85 CPT1B DTNA MYH7 DPYSL3 SLC27A1 HADHB NDUFB11 SLIRP FGG KPNA3 MDH1 GNB4 UGP2 LANCL1 GSTT1 SLC25A6 ALDH3A2 UBE2N IDH3B UQCC2 MCCC1 SGCD ATPAF1 VTN NDUFB9 PSMA3 OXSR1 SSB SPTB PDLIM3 ENO1 EIF4A2 HSPG2 NLRX1 AGK NDUFA13 F9 LGALS3 DCTN1 PEA15 NPEPPS FGA MYADM SDHB FAM162A LRPPRC PFKP UQCR10 CHDH NAP1L4 MYOM3 STX7 BZW2 PCCA ATP6V1A MOGS VARS1 IDH3A PMPCA DCTN2 PTGR2 RPLP2 ATP6V1E1 ATP5PO USP5 SORBS1 ATP1A2 LMAN1 AHSG MRPS34 AKR1C1 CTSG MDH2 MECR PRDX1 SRL GYG1 TXNL1 ILK ACTC1 MXRA7 COX6B1 ACADVL SMTN S100A4 MYPN MAP3K20 RPL37A SYPL1 DDB1 GC TAGLN2 MT-CO3 REXO2 SPRYD4 SORBS2 RBMX HP1BP3 PLS3 CYB5A SUCLA2 RTN4 NEBL MYOM2 ME2 C8orf82 EFEMP1 AZGP1 LGALS1 BCAM SELENBP1 DYSF PDCD6IP ATP2A2 S100A10 PRKACA ANXA3 OLA1 CCT8 CRYZ SLC25A4 SNTB2 EPHX1 PDIA3 PCCB FN1 MYL9 FARSA ALDH7A1 CAND1 TACO1 SUCLG2 KRT1 ACTN1 DBI NID2 MAP4 ALDH4A1 CYB5R1 DSTN RTCB PPP1CC ANXA7 SYNPO2 GRM5 ANKRD2 CLIC4 ACADM OGN CA1 LTA4H NDUFA1 CAST MTX1 PEPD DSG2 ACTN3 NDUFB5 SOD2 PDHX HNRNPA3 ACSL1 COASY SLC25A12 PYGB HINT2 MYL2 USP14 RPL34 COX4I1 GBE1 PSMD2 ACAD9 CPNE1 DARS1 CPPED1 SNX18 ADPRHL1 PITRM1 UQCC3 HK1 MT-CO2 HHATL RPS17 RMDN1 MCCC2 ACADSB RPLP1 NDUFV1 SLC44A2 HNRNPH1 TPM3 SLC1A3 ITSN1 PTCD3 DAG1 RIT1 MYH13 RPS18 YWHAG HNRNPK TGM2 MAP1B MT-ND5 TF CALR SOD1 EWSR1 WFS1 RDH13 NUBPL CAVIN2 CISD1 TUBB6 TMEM65 TLN2 PLCXD3 SRI ACTN4 AP2M1 RYK LDHB GLRX CDH13 TPSAB1 TAX1BP3 MPST PDLIM5 PACSIN3 MRPL38 ADSL MRPS2 RPL10L UBA1 GSR TTC38 RUVBL2 TIMM50 DPYSL2 HIBCH AUH AK4 MYH1 CUL4A COQ3 NDUFB10 APCS CDC23 RAB5C IMMT CKMT2 RPS11 BCKDHB PPP2CB RPL7 TMEM43 COL8A1 ATP5F1B VDAC2 LMNB2 PPIB CLTC SPHKAP MT-ND4 MACROD1 ALYREF DBT ETHE1 SAMM50 CKM RPL19 ETFA SVIL JCHAIN HAGH CSDC2 TUBB PSMA2 RPL35 H2AC11 HSPB2 UQCRB NDUFB7 CFL1 NANS PSMD12 TYMP SERPINA3 GSTM3 SERPINF1 PPP1R7 SLC25A11 NDUFA6 COPS3 HRC MMUT APOO TARDBP COQ10A CFL2 PGRMC2 CLGN SCO1 SAR1B CAVIN3 PSMB2 CYB5R3 ADH1B EEF1A2 DGLUCY BAG3 RAB7A MTARC2 NDRG4 EIF2S1 ANXA5 AIFM1 OPA3 PDLIM1 GRHPR PARK7 MRPL47 COL2A1 ORM2 EZR SFPQ ALDH1B1 MLIP SUOX MAOB PGAM2 FAHD1 CHP1 CNDP2 MGST3 PURA SCFD1 PRDX4 ISOC1 PEBP1 FBLN2 SACS NAXE HBB PYGM MECP2 NDUFB4 FHL1 PDHB PTER CAPZB PRKAR1A NDUFS3 ATIC ANXA1 OTUB1 DNPH1 TRIM54 GPT STBD1 MRPS23 PSMB4 ECI1 PPT1 ME3 CTSD TUBA8 HNRNPA1L2 ATP5PD ABHD10 ACP1 PITHD1 COX7A2L PSMB6 SLC25A3 GSTO1 FLOT1 CKAP4 PAFAH1B2 HSD17B10 TENT5C COQ5 TMOD1 GPD1L PARVA OPLAH PRDX3 ATP1A3 GOT1 ALAD CA2 IBA57 TPI1 ANXA11 FLNA DCN TMEM143 IARS2 GAPDH MTHFD1 LAMA2 LAMB1 ATP5MG LONP1 PDHA1 PTGR1 MYH14 HPX PMPCB FH PRDX2 FABP1 RAB6B SNTA1 DDX3X MICOS13 MFAP4 SLC4A1 YWHAZ RPLP0 PPIA SCCPDH PDK2 PGD SUN2 IQGAP1 COL6A2 MRPS5 PFN1 NAP1L1 NACA2 COL18A1 SDHAF2 APOA1 PPA2 CAMK2B NDUFAF3 PSMC2 PREP DDT TCAP MLYCD DLAT DDX39B ACO1 MYH4 FIS1 ARPC4 PPP2R2D TIMM21 LAMA5 PSMC3 PGM1 FCHO1 HSPA4 AQP1 CKB KRT16 OBSCN NDUFAF5 STT3B JPH2 SAPCD2 APPL1 RPL24 GNAI2 PHKB ACAA1 RPL15 PRELP H2BC26 TXN TMEM109 RAB12 RPSA LDHA COX7A1 HADH UQCRQ SEPTIN2 ABAT YWHAB CCDC66 NHLRC2 IDH2 ADH5 CAVIN4 CUTA GANAB ANXA6 MGST2 LMNA CPT2 PRDX5 YWHAQ PDK1 GPI COPS4 KPNB1 C6orf136 PRPS1L1 ACSS1 LRRC47 EEF2 ITIH1 PDXK PSMF1 HSPA9 ACTR2 ALDOC LARS2 AKR1B1 NDUFS5 CLUH AKR1A1 RRAS FBLN1 NIPSNAP2 DSP PDP1 HDHD5 DDAH2 SLC8A1 TNNI3 COX6C PGAM1 GNAO1 EPB42 SERPINC1 RPS3 RPS5 PPP3CA RNH1 SLC25A5 ALDH5A1 PSMA6 PCBD1 YKT6 NIPSNAP1 FLOT2 ARL6IP5 CYP1A1 PPIF ACOT1 EEF1E1 ACO2 COL15A1 EIF2S3B PRDX6 H2BC1 TRAP1 PSMC5 TARS1 GCDH JUP FLII COQ8A BCO2 KGD4 ACOT2 ISOC2 ARL8B PSMA7 SPR RADX PCYOX1 ELOB FBN1 EHD2 VDAC1 CP BCL2L13 RPL22 ECI2 SERPIND1 WARS1 KANK2 MYOZ2 NDUFV2 GSTK1 TNNC1 GYS1 MT-ATP6 CYB5B RPL11 ENO3 ECHS1 PRXL2A PGM5 TIMM8B THEM6 SQSTM1 VIM HSP90B1 FERMT2 NDUFA9 APOOL DDX1 C4A EEF1D CFB NDUFS1 MYL6 IVD CASQ2 PFKM AHCY EPHX2 RPS24 MT-ND2 SLC2A4 FTL NRAP VBP1 ACAT1 IDH3G MACROH2A2 MFAP5 RPS15A TJP1 ACOT11 UQCRFS1 NID1 SIRT3 CAVIN1 NAXD MT-CYB FHIT SOD3 COQ7 ARF3 SDR39U1 APOC3 RDX RPS10 UNC45B GGT5 CILP TNS1 BCS1L NCEH1 EML2 TMEM256 HDHD2 HNRNPA2B1 RPS2 CHMP4B PLIN5 FN3K GSTP1 DMD RBBP4 COX5A CSTB EXOG COL5A3 ZW10 H1-0 FARSB SMPX NIT1 PSMD13 DIABLO SDHA RPS6 ESD COX5B RPL18 HIBADH KRT10 TGFBI NAGK ACOT13 PLEC SNRPB DES NOL3 CCT4 VDAC3 SUCLG1 BGN HNRNPU S100A6 PSMC1 NUCLEOLIN CDC5L ZBED1 HNRNPD PSMB5 MYL4 PPP2R1A ETFRF1 ABLIM3 FSCN1 CAB39L TRAPPC3 RHOT1 ABHD11 ATP1A1 HNRNPCL4 SARS2 CAT SYNM TWF2 EPS8L3 MYO1C MYL10 ACOT9 NACA CORO6 AHNAK HNRNPR NDUFA12 RPS27 TIMM44 MYLK3 XPNPEP1 XIRP2 TOLLIP NDUFAF4 DNM1L CRIP2 HSPB6 ISCA2 BSG PDCD6 RPS21 S100A9 EMILIN2 AMBP SMYD1 CLIC1 TST TOM1L2 PSMA4 COL4A2 HSPB7 STOM VPS29 ACAA2 ABHD14B IDH1 MSRA LAP3 VPS35 NNT RUVBL1 ABCA12 CANX HBD NDUFC2 H2AC21 FGB AK1 GART HEBP2 PCBP1 HNRNPM C3 PSMA5 NDUFA3 NSFL1C HP MYL12B CYC1 FABP3 BCKDHA PA2G4 CPNE3 TFAM RPS16 ITGB1 BLVRB H3C15 COX7A2 RAN CAV1 RPS27A COL1A2 ADCY5 MRPS9 CPA3 RAB10 ATP5MF CMA1 RPL4 SYNPO2L HSDL1 A1BG PRKACB EPDR1 PTGDS PDIA6 CTNNA3 KRT82 RO60 ITIH2 ATP5F1C C1orf105 TLN1 H4C1 GCSH CALU ATP1B1 HSDL2 AFG3L2 DDX41 CTSB SNX12 TMLHE STUB1 VAPA SULT1A3 UQCRC1 TUFM RPS8 MYH11 FTH1 POSTN VCL TCP1 GRSF1 RPL23 PSMD7 ITGA7 CDS2 NDUFA5 C1QBP NPM1 PKP1 SGCG ACTB TERF2IP ARF4 HSPE1 CMBL LAMB2 AK2 CAPZA2 ATP5F1A ETFDH DDOST GEMIN4 SGCA XRCC5 NES PACSIN2 GDI1 AGT ALDH9A1 GDI2 CBR1 DYNC1H1 LPP UQCRC2 COL1A1 S100A1 MAOA SERPINF2 CCT7 CAP2 PSMD6 PSMC4 RPL8 ATP5PF TPD52L2 MAPK1IP1L DECR1 PNPO PRKAR2A PLN P4HB OXCT1 RPS7 RTRAF RPL13 HSPA8 ACSF3 SEC11A UBAP1L ARHGAP1 RPS4X HIGD1A NDUFA10 RAC2 CAPN1 CCT2 COQ9 KRT86 DUSP3 NDUFB3 PPA1 PYDC1 AAMDC SYPL2 CALM1 RAB1B PKM GRPEL1 KANK1 SERPINA1 ACTR1B MIPEP ADSS1 CES2 MFGE8 RAB2A TOMM70 DNAJB4 COL6A1 SH3BGR ALB MYOM1 NIT2 CTSZ DMAC2L TNNT2 BCAT2 RAMP2 TPT1 GPX1 FKBP2 PHPT1 EIF5A GNAS TPM1 RACK1 RPS28 DLD PRUNE1 PCDH11X ANKRD1 ALDH6A1

Column: pone.0339886.s002.xlsx-Mid-Gene_ID
Genes (1194): PNPT1 MYADM RAB10 BCL2L13 BPNT1 PDIA6 MYBPC3 TENT5C SLC27A6 TSPO PSMB6 P4HB PPOX H2AC21 PDCD6 ATP5F1C EXOG S100A6 RPL13A UBE2R2 UQCRQ FABP4 MT-ATP6 HINT2 RSU1 SPRYD4 RPS6 CSE1L MRPS5 RPL34 DBI DDX3X DARS1 PGM1 SF3B3 CAPNS1 NDUFA10 TNS1 FBN1 HSP90B1 GPX1 LAMA2 RAB11B RTN2 MXRA7 LGALS1 GRM5 ACOT11 HP1BP3 EIF5A TAGLN2 PCCB KGD4 LAMA4 LONP1 ATP5F1D RAN CDH5 SOD3 CRAT SEPTIN2 SLC27A1 NIPSNAP3B PGM5 IDH2 LDHB CCT8 MCCC2 SSB GPNMB LEKR1 VCP ALDH4A1 CAVIN1 ANK3 MRPS2 HIBADH RAB7A VIM TUBA4A ADH1B HSD17B8 CALR WARS1 SMYD2 FTL NDUFB1 HNRNPA2B1 LAMB1 FABP5 COL1A1 ANXA3 PPP1R12B HNRNPA1L2 ATP5MK FASTKD4 AHSA1 DPT GYS1 PTER HSPB1 PRPS1L1 CS BAG3 OXCT1 ECHS1 YBX3 TUBB PGK1 PSMD5 EPHX2 OR6N2 MRPS22 RPL15 BZW2 HLA-DRB1 PSMA2 TECRL COQ10A NDUFS2 SLC25A3 SERPINB6 HSPA8 SCFD1 DHX8 ATP2A2 CTSB SCP2 CCDC91 RPL17 DCXR COX7A1 FLOT1 IARS1 SYPL1 NDUFS7 COL2A1 UQCRC1 PLIN4 ECH1 NDUFV2 RPL10A SKP1 GPX3 NEBL MB DYSF RPL35 CAVIN3 ST6GALNAC1 HIBCH SLMAP CPT2 TPD52L2 MYH14 DPYSL3 SLC2A1 ACAA2 NQO2 PNPO NAP1L1 PARVA VKORC1L1 RPL14 SFXN4 RIDA SDHA EEF2 MRPS16 ESD THEM6 CYB5B CLIC4 BAG6 AFM FLNC VWA8 PSMA5 AKR1B1 UNC45B SYNPO2 APOA4 YKT6 COQ9 MT-ND6 ATP5F1A COX6C CAVIN4 ATIC RPL35A TTC38 TXNL1 LAMA5 CPNE3 SDR39U1 TGFBI MACROH2A2 ISOC1 RPL38 PRDX4 NTMT1 B2M HADH CUL4A HSPA9 TYMP UQCR10 MGST2 SLC35A4 MYPN TIMM44 C6orf136 PKM PLCL1 CSTB HSD17B10 LDHA NLRX1 TANC2 OPA3 SUCLA2 CKMT2 RPS16 ITIH2 DPYSL2 MGST3 EIF2S3B MT-CO3 COQ7 LMOD2 HADHA ACO1 CISD1 TIMM13 YWHAH EEF1E1 CALU TMEM126A MSN RPS19 MT-ND5 APCS PRDX2 PRELP SH3BGR FLNA OXSR1 TCP1 GSTM2 FGB CD36 F9 PAFAH1B2 LYRM4 GPI MYH1 TINAGL1 HDDC2 EHD4 RPL22 PSMB1 MT-CO2 RPL7 CAVIN2 MYL4 DYNLRB2 PFDN5 SLC1A3 MYOZ2 RPLP1 EMILIN2 PMPCB PCMT1 PFKFB2 MTX1 BLVRB SHMT2 AKR1A1 ITIH1 GSN HNRNPR MYH16 LETM1 OBSCN GSTM3 UQCRC2 RPL37A ETFA KNG1 BCS1L PDCD6IP TNXB MAPK1IP1L TCAP DMD HSP90AB1 SDHAF2 C3 PRDX3 RAB21 EEF1D COL1A2 AFG1L HSP90AA1 SRI CFB ADH5 LRPPRC FGA PCBD1 PDHX NDUFB5 PSME1 CCT4 UQCC1 AHNAK PSMA7 ATP5MF QDPR RPS28 ACOT1 EPS15L1 TMEM143 ALDH2 CLUH GSTP1 PHB1 RPS3 RPL8 RAB12 AGT UQCC3 CAPN1 NME1 RPLP0 ILK SFPQ AQP1 CAT TF PRKACA MAOA ACAD9 MICOS13 MSRA NDUFS1 VDAC1 AP2M1 SACS HSPB6 HDHD5 IQGAP1 FLII ANXA7 INTS10 CYB5R1 NCAM1 SYNPO ABCD3 MYH9 PPIB PPA1 CSDC2 RPL13 PEPD HECTD4 H4C1 MT-CYB FHIT ATAD3A PALLD CHCHD3 CAP2 AFG3L2 PFKM RPS10 GLUD1 H2BC26 ANKRD2 MARCKS ACTB ORM1 ABHD11 PSMC3 TST MRPL39 ATP1A1 AGL MRPS18B RPL7A PRKAR1A SUCLG1 TBCB L2HGDH NAXE RAD23B MCEE TRIM54 TTN DECR1 PKP1 SLC4A1 TPM4 GGT5 PKP2 ARPC4 MFN2 GLRX RAB14 NDUFC2 YWHAZ ALDH6A1 CSRP3 HIGD1A SIRT5 IARS2 H2AZ1 KARS1 CTSD MRPS34 ADCY5 DDOST PDIA3 NDUFA13 LANCL1 ANXA5 MCCC1 LRPAP1 CTSZ HADHB DARS2 RAB1B MECR ACADSB DDX39B ALB HNRNPM STOM MT-ND2 MRPL38 GCSH ARHGDIA RADX SDHB TMEM256 MPC2 NDUFA11 HBA1 PRKAR2A RYR2 LDHD ATP5PD GET3 NOL3 SEC11A CLTB ATP5PB NID1 DCN PPP1CB PAFAH1B1 ACAD8 CCT5 HRG MYOM3 OTUB1 THSD4 LRRC47 MYL2 LAMC1 LYPLAL1 ACO2 NDUFA3 TOMM70 NDUFA1 PHB2 DLST CFH RPS3A RPN1 TIGAR QARS1 NDUFB10 GSTO1 COL15A1 PARVB NDUFA7 MYO1C HNRNPK MYL10 ALDH3A2 RPS21 NPEPPS CAPZB ITGA7 PSMD11 RPSA PRXL2A FARSA MYH4 CPPED1 CTNNA1 NUDT6 HSPB2 ACADS H2AC11 COL18A1 UBA1 S100A4 KRT9 A1BG SGCB DMAC2L GOT1 RPS25 DCTN2 ERP29 TMSB4X PDHB CKAP4 JUP LMAN1 NDUFS4 MT-CO1 APOB EPS8L3 MLIP CCT3 RPS24 NRAP ARL6IP5 CASQ2 FKBP2 CRIP2 SORBS2 ADSL PYGM CCT7 ANXA1 CCT2 HHATL ECHDC2 ATP5MG TUBA1C RPL4 MMAB XIRP1 PEA15 ALAD NDUFAF4 MYOM2 CORO6 HLA-A ACSL1 LACTB2 GSR SUCLG2 CILP SPTBN1 CMBL CKB RPL27A ORM2 APOBEC2 CYCS ARF4 RRAS RPS8 GBE1 MATR3 SARS2 MRPS27 SERPIND1 OR13H1 TMSB10 COL6A3 CKM UQCRB NDUFA6 ALDOC PSMC6 ETFB ANXA2 ACADVL RNH1 HAGH BCKDK ANXA6 COPG2 SUOX DNM2 TTR NDUFB7 COL8A1 TMEM65 SAR1B DAG1 CES2 MRPS23 SQSTM1 SRSF3 ABLIM1 COPS3 SMPX NDUFB4 ARHGAP1 UQCC2 RBBP4 PTCD3 IDH3B MRPS7 WARS2 EPDR1 ALDH9A1 TPM1 RPL11 TMEM109 CAST CTNNB1 ENO3 PCDH17 MKLN1 DHRS4 NDUFA5 PSMA4 SELENBP1 GYG1 UBAP2L TLN2 NACA HSDL1 ECI1 DSG2 VTN RPL5 CAMK2B NDUFA9 NDUFA2 ATP5PO MRPS9 LACTB CA1 HLA-B ABAT ACADM CLIC1 HEXA NHLRC2 ETHE1 RAC2 COG5 TNNC1 ZW10 PI4K2A SRL GNB4 KCTD16 DIABLO YWHAQ RBMX SSBP1 ITIH4 TMOD1 STOML2 NIT2 TRAPPC3 ZC3HAV1 PFN1 ACTA1 GPD1L CHMP4B CCDC141 DNAJA2 HSPA1A RPS15A VARS1 PHPT1 NPM1 ATPAF1 GRPEL1 APOA1 LIMCH1 SIAE PITRM1 TARS1 ELAVL1 PYGB HSPE1 HNRNPD YARS2 GEMIN4 AHCY TUBB2B ATP5PF ABHD10 PCYOX1 RTCB UQCRHL H2AC25 UBL4A PPP1R7 ACTR1A RPS12 C1orf105 IL11 PSMB5 TXNRD1 ACTR3 FIS1 LAP3 FGG ECHDC3 GRHPR DTNA MYZAP PLAA PFKP CYB5A ZBED1 HP SLC2A4 BCAM HDHD2 CMA1 PSME2 PRDX5 RACK1 COX7A2 CANX RPS5 RPL24 KRT10 HNRNPU CCNK ELOB CP YWHAB MDH1 CYC1 MTX2 VAPA MYL9 PSMA3 S100A1 NDUFB6 NAXD CLGN PRKAA2 MAOB PACSIN3 STT3B ANXA4 FAHD1 PPIF VPS35 CMPK1 SLIRP AK2 SMYD1 ACTA2 APPL1 PCDH11X H3-5 HNRNPL OGN MYH6 ECI2 LARS2 ARF3 AK3 RPS7 SLC25A4 PALMD AK1 PPP1R13L TOLLIP ABCB8 LDB3 PPIA PPP2CB ACAT1 VPS29 HNRNPC PANK4 HTRA2 PARK7 PRKACB ACAA1 UQCRFS1 IMMT TUBB4A NAPA PPP2R2D RBP4 VBP1 RIT1 PCBP1 CHP1 POSTN PRKAG2 HPX HSPA4 PDXK AGRN HBG1 IDH3A AMBP PURA MAP4 NAP1L4 ATP5ME NDUFV1 VCL GC RPS4X PRUNE1 KPNA3 AIFM1 PLEC C1QBP FARSB STIP1 DSTN CAND2 CTSG CDC5L XRCC6 ADPRHL1 MTARC2 MTHFD1 XRCC5 COQ5 TIMM50 EFEMP1 PSMC2 MFGE8 PDLIM1 NIT1 CRYAB PSMD13 C8orf82 LMNB2 CTNNA3 MAP3K20 SCCPDH IDH3G TXNDC5 KRT16 CALM1 TXN NAGK TBCA DLAT MFAP5 RPL6 RDH13 YWHAE DUSP3 ISCA2 NCEH1 RPL31 RPS18 REXO2 COX20 RHOT1 ADSS1 ALDH7A1 GSTT1 SLC25A12 LMNA FHL2 RPLP2 IVD KRT2 CDS2 PPT1 SPTB PRDX1 FLOT2 ANK1 SPTAN1 ACTR2 CYB5R3 EML2 PDP1 MT-ND4 MYOM1 PDK1 KANK2 TRAP1 AASS ACTR1B MAP1B DSP MAT2B WFS1 TNNI3 CAV1 JPH2 SERPINF1 VLDLR DLD NDUFS5 DNAJC11 MYH7 COL6A2 MYH13 DSC2 RPS9 ACP1 MYL6 PDLIM5 PEBP1 YWHAG PA2G4 NNT NIPSNAP1 TIMM8B HNRNPA3 GNAS MMUT SVIL SPR ACTN2 RPN2 PGAM1 PMPCA IBA57 ART3 LGALS3BP CRYZ RTRAF FH TUFM RTN4 ITGB1 ATP1B1 BDH1 SERPINC1 LPP EIF3A BCKDHA MDH2 CAPZA2 RRAS2 S100A9 FERMT2 VDAC3 OGDH USP5 SERPINA1 RDX THBS4 SAMM50 COXFA4 ADHFE1 EZR ME2 LUM FXYD1 MLYCD TNNT2 TXNDC17 UBAP1L ASAH1 NDUFV3 CACNA2D1 AKR1C1 GAPDH VDAC2 GSS ESYT1 GOT2 ISOC2 SMTN RPS27A ACTN1 MYL3 TIMM21 EEF1G HSPA5 NDUFS8 HINT1 CDH2 ETFDH USO1 MRPL47 RAB2A SFXN1 DNAJA3 LGALS3 SYNM SYNPO2L FABP3 HSPB3 NDRG2 DDT KTN1 NARS1 KANK1 TUBB6 CPT1B COPS7A UGP2 ALDOA OPA1 ANKRD1 PSMD3 ACOT13 COQ6 NDUFAB1 SOD1 PTGR2 EIF4A2 MFAP4 KPNB1 ACSS1 NID2 CLTC HEBP2 NDUFB3 RPS13 CPNE1 IDH1 BSG SLC25A5 PSMB3 HBD OLA1 EIF2S1 AHSG PPP2R1A SOD2 SERPINA3 RPS20 RAB5C TPP1 DCTN1 HSD17B4 RPL23 NUCB1 GDI2 SNTA1 NDUFS3 HBB APOOL YBX1 SLC25A11 TGM2 PTGES2 PRDX6 RPS14 LAMB2 USP14 AK4 DGLUCY DAPK3 GDI1 HSPD1 TOM1 ATP5F1B MRPL49 HSPG2 GPD1 FAM162A GCDH ANXA11 NDUFB11 MT-ND1 TPM2 DYNC1H1 PSMD6 ME3 UBE2N RPL29 HNRNPH1 NUCLEOLIN PDK2 DBT C1orf87 TMLHE MYLK3 LMO7 COX5A APOO A2M ATP1A2 FBLN2 CBR1 CAMK2D FN1 HRC IAH1 MIPEP RRAD PDLIM3 SNTB2 MYL12B RPL18 TPI1 FAHD2A HSPB7 CNDP2 TFAM PSMB4 DNPH1 NIBAN1 PLS3 COQ8A ACOT2 CFL2 RPL10L MACROD1 HK1 PSMB2 GPT AZGP1 ENO1 COL6A1 FHL1 CLU RPS2 CFL1 EEF1A2 TMX4 NFS1 PSMD2 TMEM11 PDE1C GLO1 SPATA20 CUTA EHD2 MIX23 STBD1 SGCA NPLOC4 PSMA6 ACOT9 PRKAR1B UBE2K ATP1A3 ALDH5A1 COL5A3 SGCD SNX3 GANAB NES COX4I1 SNRPB BCAT2 PGAM2 NDUFS6 KRT1 C4A ETFRF1 PGRMC2 CA2 HSPH1 MTCH2 COL4A2 BGN NSFL1C SIRT3 HSDL2 COL4A1 COX5B TXNDC12 PLN TUBA8 FTH1 CRYM AKR7A2 NDUFA12 TLN1 PSMC5 GSTK1 TUBB4B SLC8A1 WDR1 DES SORBS1 DDB1 NDUFB9 NIPSNAP2 HNRNPH3 TPT1 EPHX1 PCCA PDHA1 DNM1L NDUFB8 CDH13 EPRS1

Column: pone.0339886.s002.xlsx-Out-Gene_ID
Genes (1233): STBD1 PFDN5 EEF1E1 RPL4 CLYBL ACTN1 OPA1 MYOM3 HTRA2 MYLK3 PRXL2A NDUFAF3 ALDH9A1 PLIN4 LMNB2 ME3 VPS50 HDHD3 BCKDK DHX9 DDX3X HADHA NDUFA12 HNRNPM CAMK2B RPL13 MAPK1IP1L RAD23B MRPL19 FLII RPS12 PPIA TPPP FHIT MMUT RPS19 IL11 PKM COL5A3 S100A1 ATAD1 TINAGL1 PPP2R1A RAB7A STOML2 ISOC1 EMILIN1 CCT8 VAPA PALLD DLD NEXN ECHS1 SNTA1 ATP5PB DYNC1H1 PSME1 IARS1 OR6N2 ACAD9 PPP1R12B HNRNPA1L2 COL6A2 HBD IAH1 LUM PSMC2 CTSD MYOZ2 PPA2 PSMC3 SGCD PCMT1 PPP2R2D RPL27A FXR2 FSCN1 CHMP4B XRCC6 FBLN2 PSMA7 RPL22 HSPB7 UNC45B CTSG ACTC1 RPL14 UQCRFS1 PCYT2 PYGB CPT2 FHL1 CANX NDUFS3 MDP1 PDIA6 MPC2 CFL1 KIF5B ATP1B1 UQCRHL GRPEL1 ST6GALNAC1 FLNA PSMB5 HNRNPU CLTCL1 TGM2 VDAC1 TARS1 CTNNA3 ACADSB GNAI2 CAST ASAH1 TBCA H2AZ1 HNRNPA2B1 PNP PDIA3 TTC38 SORBS1 LMO7 CASQ2 PSMB6 HLA-A CPT1B MYPN HSPA9 ATP5MK SNX3 LAMB2 PFKFB2 CSDC2 OBSCN PRELP ERP29 UQCC1 RAB12 OXCT1 APOBEC2 RDH13 NDUFB10 HIGD1A COX5B HAGH ATP5PD PACSIN3 FCHO1 CBR1 ACO1 PNPO PDP1 PCBP1 PRKACA NDUFA2 TCAP CKB LACRT RPS13 PSMC6 HSPB2 ATIC MRPL46 SLIRP RPL8 ADSS1 PTPA SEC22B ATP5F1D NDUFAF4 ANK3 PTGES2 P4HB NDUFA3 RPS18 GPD1 RPN1 CAT NRAP KRT2 RPL27 KNG1 MCCC2 NDUFAF7 ANXA5 NME1 COL2A1 NDUFA6 TUBB RSU1 BCAT2 SH3BGR HHATL CD36 COL4A2 PDXK ITIH2 BSG AFG3L2 TNNT2 TPP1 ESD PRDX6 NTMT1 ALB APOA1 ANXA11 LONP1 MGST3 TMOD1 MFAP5 CSTB NEBL SYNPO S100A13 PTGDS GPI APOA4 PDHA1 IDH2 TMSB10 ATP5F1C TMX4 UQCRQ CAVIN1 RPL13A SLC2A1 RPL35 MDH1 CAMK2D ANKRD1 HSD17B8 MFN2 SDHAF2 MRPS31 FHAD1 PDHX PSMD7 NDUFAB1 PSMD3 SLC25A3 HNRNPAB HRC LRPPRC HDDC2 TPM1 C6orf136 PDCD6IP PSMA4 LGALS3BP LTA4H TG NDUFS4 SUCLG2 RPS24 SPTAN1 ALDH2 TACO1 DARS2 OTUB1 ALDOA CDH13 CLUH TRAPPC3 NDUFB3 SGCB VCP AUH AHNAK SIRT3 UBL4A ATP5MF ATP6V1A GPNMB COASY HDHD5 ACAA2 PRKAR1A CALM1 EIF4A1 PSMA2 SMYD1 APPL1 GC GYG1 XIRP2 NDUFV2 LDB3 TMLHE MTARC2 LETM1 TLN2 VIM COXFA4 GPT DNPH1 CAVIN3 PFKP XPNPEP1 UQCRC2 ALDH5A1 HP ELOB TUBB6 TUBA1C SIRT5 RAB11B ETHE1 S100A9 HSPB1 ANK1 SLC8A1 SUCLG1 SEC11A TUBA4A CAVIN2 KANK2 DBI HLA-DRB1 YWHAG MRPS34 SUPV3L1 MYH13 MSN PDHB VARS1 NAGK AKR1A1 C3 TLN1 PYGM C1QBP XIRP1 NDUFA5 BCL2L13 NDUFA9 MGLL GSN EFEMP1 SFXN1 FITM1 TMEM143 LAMB1 FECH CLTB AP2A2 YWHAZ RPS2 MB CAPN1 SLC25A4 GNAS NUDT6 ECSIT DSC2 MRPS22 NDUFC2 PSMB2 LYRM4 YWHAB ACOT2 SLC25A24 SERPINC1 ORM2 CLIC1 RTRAF HADHB GLO1 CAPZA2 LYPLA1 ACSS1 DNM1L MTX2 ACO2 MPST CACNA2D1 GPX4 JUP C16orf89 IDH3A MTCH2 FGB SRSF7 ADH1B VAT1 SOD2 PSMD12 PGM5 HPX SOD3 PTER CKM WARS1 RO60 CDC37 VPS35 SLC4A2 EIF2S3B COQ6 MSRA A1BG FKBP2 PHB2 CISD1 ETFRF1 RRAS PSME2 PPP2CB PSMB1 EXOG CTTN COQ10A KCTD12 TP53I3 DES ALDH7A1 APCS SLC25A11 GSTM4 KARS1 COQ5 RPS15A SPR LMNA PGM1 DHX15 MYOM1 ANXA2 PHB1 NNT DIABLO EEF2 CRIP2 NDUFV1 PGAM2 NIT1 NDUFB4 WFS1 FARSB TCP1 ECH1 TXN2 RAC2 CTNNB1 PPIB SSBP1 FH SKP1 PRKACB STX7 FLOT1 ARPC4 CMA1 YWHAE HSPD1 HNRNPR GSTO1 YWHAH DDX41 PMPCA PRKAA2 AFM OGN SYPL1 NDUFB7 NAP1L4 SARS2 ATPAF1 LAMA4 ACTR1A SLC44A2 TXN HK1 RBP4 MDH2 PSMD2 EEF1D NDUFB6 EEF1A2 HRG TNNC1 ADH5 KGD4 RPL34 ACTR2 AGL RTCA SSPN DNAAF8 ZC3HAV1 MYL9 RACK1 GNAO1 LGALS1 PITRM1 H2AC25 MT-ND2 CAPN2 GSR EIF5A APOC3 CKAP4 PTCD3 AKR7A2 FABP3 PSMA5 PEBP1 HLA-B ARHGAP1 OXSR1 BAG6 MT-CO2 TUBA8 PTGR2 COL15A1 NDUFS1 CPNE3 CCT3 RTN2 MT-CYB CRYM OLA1 TAGLN NDUFB8 FBN1 GSTP1 EPRS1 MMAB CLU PCCA MYL10 RAB10 MFGE8 TNS1 DUSP3 ORM1 CALR ACOT1 MAP4 MAP3K20 DYNLL2 GJA1 GPD1L SERPINA1 DMD ABCB8 SPATA20 MXRA7 MYBPC3 GOT1 NDUFS8 IBA57 AAMDC DDOST DAP3 RHOT1 RYR2 FGA CILP CES2 SSB PGK1 NOL3 PAFAH1B1 EHD4 DDX17 CCT2 EIF3K TTR COL6A3 CYB5B HNRNPD PSMA3 HADH RAB1B FKBP1A ETFB ACYP2 TMEM65 PDLIM3 COX4I1 CLGN DTNA AOC3 HBG1 MLIP SYNM LGALS3 RPL29 SAR1B TST AK1 DDX1 SEPTIN2 HSPA4 SRL MRPS5 CDS2 DHRS4 NDUFB5 RBMX DDAH2 MTX1 MAT2A CTSB AIFM1 RPL7 CORO6 IDH3G NDUFA7 SACS TPT1 RPLP1 SLC25A5 HSD17B10 MRPL47 EPS8L3 RAP1B GOT2 NDUFB9 HSP90AB1 RTN4 PLEC H2BC26 ACP1 GPX3 VPS29 PSMD6 BZW2 TIMM21 PPT1 COX5A MRPS27 HBA1 HP1BP3 ATP5PF TPM4 CCT5 APOO TRAP1 PSMC5 RPL18 IDH3B NAXE LDHB RPL6 VWA8 PRKCB SPTBN1 CYCS DCXR MT-CO3 LACTB FTH1 TPM2 PSMD13 CMBL PYDC1 DCTN1 RABGAP1L PCCB CNDP2 ADIRF SUCLA2 HNRNPK ALDH6A1 ANXA7 CLIC4 FN1 RTCB NDUFS2 PCBD1 ATP2A2 MT-CO1 SERPINF1 UQCC2 PARK7 HSP90AA1 F2 ENO1 RPS27A CTNNA1 MT-ATP6 MYH9 HSDL1 EPHX2 HNRNPC PRDX3 HNRNPH1 SOD1 DLST COL18A1 EIF3CL GET3 EMILIN2 BCS1L RPLP2 SELENBP1 ABAT PRDX1 HSPB3 HSPA1A MYH4 USP14 HNRNPL RPS7 NDUFA10 DCTN2 RNH1 UBE2N HIBADH CHP1 IFIH1 GGT5 VDAC3 ITIH4 SGCG TUBB4B SNRPB GCDH MAOB PPIF MT-ND5 DSG2 TOLLIP NPEPPS AK2 PDLIM5 CDH2 OGDH APOB ANXA6 EPHX1 RPS6 ETFA LEKR1 RDH14 MGA AHSG CAPNS1 HERC2 SLC2A4 RPS14 GLRX COX7A2 COX6C MT-ND6 STIP1 PSMB3 L2HGDH ECHDC2 EIF4A2 ITIH1 RAB2A MRPS23 ADHFE1 SMTN PRKAR2A NAP1L1 XPO1 CLTC RPL15 GDI1 DDX55 DYNLRB2 NDUFS7 TOR1AIP1 PRKCSH CRYZ TIMM8B C8orf82 CHDH ADIPOQ RPL37A PKP2 IVD CALML5 HSPG2 NES RPL23A TXNDC17 MTAP RPLP0 TENT5C ARL8B FXYD1 SDHB PDLIM1 EEF1G CYB5R3 SNRPD3 PMPCB MRPS28 ATP5MG KRT1 TMED10 HNRNPH3 ART3 SYNPO2L HSP90B1 SNTB2 CALU SERPIND1 HIBCH CSRP3 HDHD2 NIPSNAP2 TXNRD1 CPNE1 RPS9 ACADM MACROD1 LDHD DGLUCY DDX39A LANCL1 ACTR1B TARDBP AGT FGG SMPX CKMT2 RPL17 C1orf105 COPS3 ECI2 DMAC2L SERPINA3 GCSH F9 IMMT NDRG2 MOGS CCDC141 MRPS11 TOM1 UQCR10 RPL24 ACADS CA4 MYL4 PDK1 TPI1 ARL6IP5 DCN GLUD1 DDT ITGA7 CPPED1 ACADVL PAFAH1B2 UQCRB GYS1 ACTN4 CA2 SPHKAP WDR1 LMOD2 CTBP1 MECR CRYAB ENO3 YWHAQ CYB5A EHD1 BDH1 PSMA6 RPL11 SLMAP PCDH11X NAPA DPYSL3 CAPZB COX7A1 LPP USP5 SAPCD2 TUFM DSTN OR13H1 ECHDC3 TIMM50 GARS1 FTL SAMM50 PGRMC1 ISOC2 HSPA5 S100A4 STT3B HSPB6 UBAP1L PTDSS1 ARF4 POPDC2 POSTN ABHD10 PHPT1 NLRC5 PLS3 LARS2 ANKRD2 DNM2 PARVA MRPL4 CP JCHAIN CDC23 ACAT1 AHCY AKR1B1 MAT2B ALDH4A1 MAP1B RPS20 ACSL1 VCL MTMR9 ACTN2 LRRC47 ETFDH FABP1 DNAJA3 LYPLAL1 CUL4A GAPDH RPS16 RPS25 CCT4 RPL38 HBB NQO2 SLC27A6 MT-ND4 TOMM22 PPP1CB SYNPO2 RADX DPYSL2 CCT7 CPS1 ACTB NIPSNAP3B NHLRC2 AP2M1 ROR1 MYH7 DECR1 COPS7A VLDLR CPA3 MYOM2 THBS4 LAMC1 VTN ABCD3 RPL10L COL1A2 MRPS18B MRPL49 TOM1L2 AZGP1 A2M BLVRB DSP ILK ADPRHL1 ATP5F1B CDC5L FABP4 LAP3 CCNK B2M KRT9 COA3 MYH14 PURA PFKM SVIL UBAP2L RPS3A LDHA STX4 FHL2 SCCPDH NDUFA13 MIPEP DYNC1LI1 TIMM13 ZW10 SDHA NDUFB2 SIAE MRM3 CUTA BCAM RPL31 CYB5R1 MYH1 NLRX1 AMBP FABP5 HEBP2 MICOS13 C1orf87 TIMM44 TXNDC12 TJP1 KRT10 NIBAN1 RAB5A ALAD NCEH1 H2AC21 SLC25A12 COQ9 AK4 ECI1 NACA2 BCKDHA H2AC11 PCDH17 SDR39U1 MYADM DLAT SUOX BGN BCKDHB TF TNNI3 TANC2 TMEM109 MFAP4 LAMA5 NUDT18 GANAB HSD17B4 PRUNE1 SERPINB6 SLC4A1 IQGAP1 EPDR1 ITGB1 PKP1 MSH5 DDB1 NSFL1C NDUFS5 NID2 TMEM33 PSAP ATP1A1 EHD2 EML2 ATP1A3 OPA3 CRAT DAD1 EZR MRPS2 DARS1 AHSA1 RAN MCEE FARSA MYL6 MRPS7 FBLN1 HINT2 SFPQ MYO1C HSDL2 PPP1R7 CYC1 THEM6 ADCY5 CHCHD3 MRPS14 LAMA2 COX6B1 ABHD14B MAOA PRDX2 RPS8 ARF3 HSPH1 H3C15 COQ8A MT-ND1 CA1 FERMT2 RPS28 ATP5ME KPNB1 PRDX5 LMAN1 ACTA1 VDAC2 PDCD6 NACA TOMM70 NDUFB11 YBX1 KPNA3 SRI AASS PDCD5 IDH1 FLNC GRHPR H2BC1 ABHD11 NUCLEOLIN ACAD8 STUB1 CAP2 ANXA3 ACOT13 GEMIN4 PLN PPP1R13L TNXB GSTM3 MYL12B PRPS1L1 RPS26 ANXA1 FIS1 TTN GPX1 SPCS2 GDI2 C4A ATAD3A GRM5 ME2 NARS1 GSTM2 H4C1 EIF3A ATP5F1A ATP5PO CAV1 HSPE1 TMSB4X CES1 MCCC1 NFS1 RPS10 TAGLN2 ACAA1 DBT FAHD1 RPN2 ALDOC DYSF TMEM11 CTSZ HSPA8 ALDH1B1 NIT2 AK3 COPS5 PDK2 MRPL38 NDUFA11 NID1 MACROH2A1 ISCA2 UGP2 CAVIN4 TPM3 COL6A1 RIT1 FBLN5 TRIM54 FAHD2A COL8A1 TGFBI PCYOX1 NPLOC4 SPTB GSTK1 MYL3 MYL2 SORBS2 UBA1 RPS21 TFAM CFL2 SGCA MARCKS NDUFS6 SLC27A1 QDPR MIX23 NDUFA1 DNAJC11 PGAM1 EARS2 TPD52L2 ESYT1 RRAS2 PGRMC2 MYH6 PFN1 CFH MGST2 REXO2 RAB21 UQCRC1 ABLIM1 NAXD FAM162A IARS2 MRPS16 GNB4 MLYCD NDUFB1 BAG3 GBE1 CS AKR1C1 RHOC ACTR3 ACOT9 MYZAP COL1A1 RPS3 CALD1 GSS JPH2
